Paper: PMC10517965
Gene lists read by software from the paper's tables and supplementary files (Rummagene). Names were converted to human gene symbols, whatever the organism studied; row order is not kept.

Column: 41598_2023_Article_42658.nxml--Target
Caption: As shown in Table **2**  Molecular docking parameters for anti-inflammatory key targets of EOYA, the active ingredient of Morchella esculentaNR1I2PTGS2PTGS1CYP4F2CYP3A4TLR4PTPN11PLA2G4AMAPK1
Genes (9): CYP3A4, CYP4F2, MAPK1, NR1I2, PLA2G4A, PTGS1, PTGS2, PTPN11, TLR4
